Paper: PMC5384028
Source: Rummagene, which extracts columns of genes from supplementary tables. Genes are given as human symbols even where the study used another organism, and not in the table's order.

Column: cdd20171x1.docx-0-Gene
Caption: Click here for additional data file
Genes (83): ABR, ACP5, ACVR1, ADA, ADAM8, ADCY6, ADCY8, ADORA3, AIF1, AK7, ALOX5AP, AOAH, ASIC1, AXL, BCR, BMPR1B, BRD4, C5, CALCB, CCL2, CCL3L1, CCL4, CCL8, CCR1, CCR5, CCRL2, CD40LG, CHI3L1, CHIA, DUSP10, ECM1, F3, FOXP3, GATA3, GGT1, HIF1A, HMOX1, HTR2B, HYAL2, HYAL3, IFNG, IL10, IL12RB2, IL18, IL1A, IL2RG, IL5, KIT, LBP, LIAS, LTA, MAPK8, MAPK9, MGLL, MIF, MYD88, NCF1, PIK3AP1, PIK3R3, PLAA, PLCB3, PPP1CB, PRKCA, PTPN2, PXK, RORA, S100A12, S100A8, S100A9, SELP, SMAD3, STAT3, TGFB1, TGFB2, TGFB3, THBS1, TLR2, TLR6, TLR9, TNFRSF1A, TNFRSF1B, TNFSF4, ZP3

Column: cdd20171x1.docx-1-Gene
Caption: Click here for additional data file
Genes (23): ATG12, ATG13, ATG4C, CTSD, EI24, HTR2B, IFNG, LRRK2, MAP1LC3A, MAP1LC3B, MTDH, NBR1, NPC1, PIK3C3, RASIP1, S100A8, S100A9, SRPX, TMEM59, ULK1, WDFY3, WDR45, WIPI2
